Paper: PMC9772379
Source: Rummagene, which extracts columns of genes from supplementary tables. Genes are given as human symbols even where the study used another organism, and not in the table's order.

Column: 13619_2022_153_MOESM11_ESM.csv--Gene
Caption: destinies. Some cells in the THY1+ cell population highly expressed pluripotent stem cell markers KLF**4**  Additional file 11: Table S4. DEGs among the five subclusters of THY1+ cells (log2FoldChange > 0.25)
Genes (644): CHMP4B ADAMTS1 ADSS1 PCOLCE SAT1 CRABP1 CTSH ZCCHC8 EBF2 MYL12A SHISA3 DUSP1 ACTG1 RPS28 SUB1 CCNL1 FAM180B MEOX2 NPC2 OLFML2B ETV4 TSPO PPDPF CPE CD44 JUNB NXF1 AKR1C4 YPEL3 TRAF5 EHD2 HNRNPA1 GADD45G DHRS7 TPPP3 SNAI1 S100A16 DNAJB1 CPXM2 ID1 RCN3 FMOD PLA1A SERPINF1 CDH11 THBS2 PAMR1 PROS1 RAP1A RPS29 MT-ND3 KERA RPS3 TM2D2 ENO1 ACKR2 CCPG1 KDELR3 ADSS2 CMTM3 PLXDC1 HSPB8 EMC3 RPL4 NFKBIZ SERPING1 LUM HCFC1R1 COL5A2 IER5L PFN1 CEBPD NBL1 MYC RBBP6 ORAI1 RHOC PTN SCARF2 MT-ND5 THBS1 CDKN1C SGK1 IBTK BOC HES1 FGL2 TUBB CST3 TCF4 SPARC RPL36 CNN3 PLPP1 VPS25 NPM1 HERPUD1 THBS4 DAB2 NUFIP2 AR PGLYRP1 ENTPD2 IER2 CCL2 PRDX4 SEMA3D VEGFB PFKL COLEC12 ADAMTS4 GPR108 RASD1 COL8A2 SOD1 RPS18 CD109 NDRG1 FTH1 AFF1 DDIT3 SON COL4A1 FRMD6 ITIH5 IGFBP7 B3GLCT ITGB5 PTOV1 RPS3A ATF2 ATP1B3 THBD NPM3 SLC16A7 SUPT4H1 MYH10 PLAT CTSF DDAH2 WNT5B MMP2 H2AZ1 GNAI2 DKK3 PLAC9 SQSTM1 RBP4 DDX5 C1RL PPT1 CIB2 P4HA3 EPHX1 PPP1R10 TXN2 CAVIN3 ARHGDIB EEF1B2 CTHRC1 TOB1 TNC CHST7 ADAMTSL3 ANXA5 CLK4 ARL9 METTL23 KCNJ8 CLU FN1 CERCAM TIMM13 SPOCK1 RPS24 CRIP2 PAX3 EMILIN1 TKT CFI DPT CCNYL1 EXOSC7 C1QTNF3 RAMP2 POSTN CTSV HMGB2 A2M RPL7A LGALS1 PTPRS WWTR1 SLC25A6 ADIRF PROCR FOSB BRD2 PAM GJA1 THY1 BTG1 IFITM1 SLC38A2 ALDOA TAF10 CTSD AHR MYOC CTSC RBP1 WFDC2 NFKBIA SEMA3B NUCLEOLIN PTMA OLFML3 CCND3 RPL21 RPL14 CAV1 TUBA1C ERRFI1 COL1A1 AKT1 SOX4 IFITM3 CLK1 ITGB4 TXNDC8 SPON1 GPC4 COL1A2 HSPA5 GLRX5 PDIA3 ELN NOP53 SRPX KCNE4 LGALS3 S100A1 SLC2A3 TLE4 FIBIN PPP1R15A EIF4A2 MSX1 MIF MARCKS APOE PCF11 LTBP4 COL12A1 IFRD1 MAT2A C1QTNF6 BHLHE41 TGFBR3 RGS3 TPM2 APCDD1 COL6A2 MXRA8 APOD DNAJA1 COL11A1 PLTP GNS HMGN1 EFEMP2 FBXO33 CDO1 RRAS LVRN GPX7 FUS PTCH1 KIAA1755 SRSF6 BSG TPM1 SERTAD4 SERTAD1 CSTB NPDC1 SOCS3 ALDH16A1 HP DBNDD2 PMP22 TALDO1 LTBP2 MRC2 PRDX6 RGCC RPL13 ZFHX4 PCOLCE2 SEMA3C PODN SYNGR1 ANG GLB1 CCN2 RPL38 TXNIP CTSA C2 PRNP OAF CTSZ COX5B RPL35 FUCA1 HSPA8 ATP6AP1 H2AC19 PDGFRL RHOB RPL35A SEMA4A TCF7L2 GATM TUBA4A EPHA3 ERGIC3 APBB1IP PTMS HNRNPDL ANTXR2 TNXB ADGRB2 PHLDA1 COL14A1 PRRX2 TAGLN2 SBDS AKAP12 AEBP1 BST1 UBXN1 MATN4 CDC42EP5 DDOST BMP7 PPP1R14B C1QTNF1 AK1 EGR3 ETV5 PI16 MCL1 IGFBP4 CCDC3 DHX37 CCN1 ATP6AP2 DPYSL3 P4HB AGPAT2 INSR PPIC RBM39 CD74 LAPTM4A TIPARP CTSB SSPN ST6GALNAC4 FMO3 ZFP36L1 FGF7 SLC6A4 ZNF621 VPS4B IL33 RNF13 ANOS1 VCAN HSPB1 TNFRSF21 HOMER3 SOX9 PRDX1 GALNT15 CAPN2 SLC25A4 TMEM59 SVEP1 RARRES2 CLDN11 HMOX1 CD38 ITM2B EVA1B CFHR2 LAMP1 SCIN FZD8 PSAP TENT5A CTNNB1 C1R TESC CYP1B1 TNN DBN1 PEBP1 FKBP7 CIRBP CFL1 CPZ SDC2 CYP21A2 TSPAN3 CDH13 PDGFD ZFP36L2 IFI30 LTBP3 TRA2B C3 C1QTNF5 FUCA2 S100A11 FBLN7 PSMB1 ABLIM1 OAZ1 TOP1 KLF9 GADD45B ASPH MYLK SELENBP1 ACAN ADAMTS2 CLTB IER5 KLF4 HTATIP2 ANGPTL5 TXNDC5 ATP5PB MRGPRF ADGRE5 ZYX JUND TSC22D1 PLK2 C1S DNMT3A COL28A1 PLOD2 FBN1 AMD1 SENP3 CBR3 PTGS2 SFRP1 CLEC11A CDKN2C GSN IER3 HCK G6PD SERPINF2 TM6SF1 ZFHX3 IRF1 TMED3 MIMS2 JUN FSCN1 PMEPA1 ACKR3 ERP29 CD9 ZBTB16 ID3 CPXM1 CHD3 COL8A1 RNASET2 RUNX2 SORBS3 C4A TMEM47 SFRP4 COL6A1 FOS CRTAC1 GNAS SPTBN1 UAP1 ECM1 PIK3R1 SRSF5 FAT4 TUBB4B HSP90AA1 RPL17 ECM2 RXFP2 ARPC2 ALDH1A1 CYP27A1 ZFYVE21 LOXL1 PABPC1 ADGRA3 ACTB S100A14 SOD3 RASL11A MFAP2 PPIB NR1D1 LAMP2 WIPF1 CYGB GAS6 EMILIN3 IFI6 NR2F2 BGN PDK3 WNT2 ITGBL1 KLF2 APMAP MAGED1 TMEM119 SOX8 FOXS1 SDF2 COL5A1 FBP1 RPL9 HAS2 TNFSF9 GSTM3 VMP1 EIF1 HTRA3 GAPDH MYL9 DNAJC3 VIM BNIP3L SULT1A1 SESTD1 TRIP10 RGS2 LDOC1 OSR2 BASP1 TIMP2 CALD1 COL15A1 MFAP4 RND3 ICE2 MT-ND1 BAG2 B2M CST6 SHISA2 CMKLR2 IFI27 NCBP2AS2 MT-ND4L CCDC80 CDKN1A VIT SYF2 MAP1LC3B IGFBP5 LIMS2 HSD3B7 CYB5R3 LRPAP1 S100A13 KLF10 SERPINH1 INPP1 OS9 TMEM100 NTN4 FZD1 ZFP36 RPL5 MT-ATP6 JAM2 BMP3 EPHB3 ARSG SH3BGRL3 S100A2 RPL37 RPL22L1 IGFBP3 CGREF1 SPON2 FSTL3 NR4A2 PLBD2 RBM42 PKN1 EGR1 H1-10 AGTR1 PRDX2 HNRNPA0 DYNC1H1 NRP1 ATP1A3 EMP3 IGF2 MFGE8 GPI EFEMP1 PLBD1 RNH1 FKBP10 BAMBI SFRP2 S100A4 SUMF1 IKZF4 CYP39A1 TTLL7 MAPK1IP1L RFLNB TMA7 ATP13A3 GRN CYP26B1 ABI3BP ANTXRL INHBA EIF3M RPL23

Column: 13619_2022_153_MOESM9_ESM.csv--Gene
Caption: sequenced tissue samples based on their corresponding marker genes (Figs. 1C, D, E; Figs. S**2**)  Additional file 9: Table S2. DEGs of the eight cell types (log2FoldChange > 0.5)
Genes (331): HSPB8 PTGS1 KLRK1 PLAT P4HA3 SEMA4A THBS2 CD74 HES1 CD14 F13A1 DUSP6 GASK1B OTULINL SIT1 PRRX2 RGCC PPP1R14B HYAL2 JAG1 SPEF2 PODXL CD209 CD83 PTN FKBP10 PTPRCAP S100A11 PTGS2 COL11A1 PTPRB KDR SQSTM1 SAMSN1 GATA2 GARRE1 APLNR FMOD GSN OLFML2B CST6 PI16 VAMP5 C1QC COX4I2 PDLIM1 FGL2 C3 MYLK CCDC3 DPT IGF2 BAMBI CLEC14A COL5A1 NFKBIA CDH11 MARCKS ACP5 DIRAS3 LOXL2 PHOSPHO1 TMEM100 S100A16 TUBB FABP4 UACA TNFAIP3 CKAP4 DSTN COL2A1 CDC42EP5 NFKBID SPARCL1 NUDT4 VCL STAB1 MIA SOD3 OLFML1 SLCO2A1 IL17RB MPEG1 UBE2C FOLR2 KCNA3 TPSB2 TNFRSF18 ANO5 CLEC11A CLDN5 THY1 PNP HIGD1B CPZ CCL4 AEBP1 RAB38 ITGA7 FABP3 NOTCH3 LMO2 GZMB PMP22 ARHGDIB ACTA2 COL11A2 CXCL14 CD52 LTB SERPING1 PECAM1 TIMP2 THBS4 TIPARP SFRP4 TGFB1 XCL2 STK17B PTMA ANXA1 CSRNP1 CRABP1 SPP1 PLVAP TPM2 CFD PTPRC MFGE8 COL12A1 BIRC3 LGALS3 TYK2 MGP DDX5 MAP1B HEYL TNC SEMA3C ROBO4 BCL2A1 VWF ADGRB2 TMEM88 GNLY SFRP2 MYL6 IFT27 SOX18 HPGDS HS6ST1 CST3 C1S NBL1 CNN1 CYBB PSMB8 COL4A1 AKR1C4 UBD IFI27 EMCN COL1A2 RAMP2 ITGA5 DHRS9 C1QTNF5 PODN FILIP1 PTH1R FNDC1 CTSH SLC2A3 ENG MRC1 SH3PXD2A PSMB9 ALOX5AP S100A2 ACAN SLC45A3 EMILIN1 MYL9 TNN RFLNA HMOX1 GJA1 WFDC1 PCOLCE2 H2AZ1 PTPN6 PRDX1 AMD1 TPPP3 IFITM5 NPDC1 KIT TGFBR3 PLEK FGFR2 FBN1 COL15A1 THBD C1R NR2F2 CSF2RB ACTB SEC61A1 APOD PLTP FN1 MYH11 BASP1 ITM2B TMOD3 ITGB1 GADD45B WNT16 ITGA6 EFEMP1 SERPINH1 CTSC EXOSC7 OSR2 CGREF1 ECM1 TPM4 FLNA C1QTNF1 PRCP LRRC15 IGFBP5 TSPO COL8A2 CCL3 PANX3 PTPRD COL1A1 C1QB PDGFA TXNDC5 AIF1 GMFG PLAC9 CD93 MCAM COTL1 SGK1 CTSW IL2RG TH ABCA13 CORO1A CERCAM TPM1 CAVIN2 COL5A3 CD3D STK17A CREM PALMD ANG HPGD FTH1 CTHRC1 ALPL TUBA4A CCL2 HAPLN1 CALD1 RUNX2 TOP2A RAB27B ECSCR TNXB GALNT15 ITGBL1 FIBIN PPP1R12A GUCY1B1 ANGPTL5 LIPA ODAD3 ACSL4 CD44 ALOX5 RPS29 BTG1 TMEM119 CSPG4 ACTG2 C1QTNF6 MYOC SRGN GPC1 NOS3 NAA38 C1QA ECM2 CSF1R CYBA CPXM2 B2M EPAS1 WWTR1 RGS3 ACTN1 TNFRSF1B RNASE6 UCP2 RGS10 IBSP DLX5 MMP11 RAC2 RPS24 CKB ADGRE5 VCAN EZR CD163 FCER1A NFKBIZ IGFBP7 CD3E RCN3 LGALS1 CPB1 HERPUD1 LCP1 SPON2

Column: 13619_2022_153_MOESM13_ESM.xlsx-endothelial_cells-gene
Caption: the remaining cells into three subclusters (EC1, EC2, and EC3) (Fig. 4A and Table S**6**)  Additional file 13: Table S6. DEGs among subclusters in the vascular endothelial and mural cells (log2FoldChange > 0.25)
Genes (860): RARS1 FN1 PCDH12 PSMA5 CYCS PCF11 ISG15 ITGAV MCL1 TMOD3 FRMD4B DDX27 LRRC59 ITCH S100A16 AURKA TEKT3 KIF23 NPDC1 FCGRT STAT3 DEK DAG1 ADGRG6 RPL35A TMEM109 SGO2 BIRC5 CLTB CLU RFK EEF2 B4GALT4 PRKD2 MDH2 MGP NUF2 EMCN SULT1A1 STIP1 MATN2 LAPTM4A PA2G4 LGALS9 TYMS RAB8A DCTPP1 GJA5 PRR11 MINDY1 ECE1 PTPN14 PRICKLE4 AIF1L SMC3 RPS3A ARGLU1 CKB SSRP1 LUM EFHD2 RRAGB PDIA4 TIPARP FOS LOX NDUFB2 TCP1 ATL2 MCM4 TACC1 RPL19 NCAPH USP34 PSMA6 DDAH2 CSE1L NOTCH1 NDUFC2 ADIRF POLR3K LIMA1 ACTA2 CBX3 CD9 BST1 NSMCE1 ICAM2 EZR CLIC4 SGK1 MRPS12 CDKN1A ABRACL SSR3 KIF22 RARRES1 UQCRC1 HNRNPA2B1 BID SMC1A MKKS IL33 PRDX1 PTGIS DAD1 ILK CYB5R3 UQCRQ SEMA3G JPT1 NUDC DYSF HSP90B1 NAMPT MYLIP EPHX1 PHB1 COL15A1 ARL4D ID3 RBBP7 ESM1 SORBS3 FAU CCPG1 FERMT2 MEOX1 PRC1 SRRM1 NR2F2 SQSTM1 GMFG CCND3 CCN2 NME2 LIMS1 ITGA5 BUB3 COL8A1 PLPP1 KPNA2 TP53BP2 PDIA6 EMG1 DHX37 SOD2 RPS4Y1 CDK5RAP2 THY1 DNAJB4 TUBB PAM YWHAQ CST3 PDGFA CLDN5 BANF1 FSCN1 EXOC3L2 CDK1 GFOD1 MAP7D3 MTHFD2 SMARCA4 CDKN1C PNN CBX5 DDX46 TGFB2 FILIP1L CAPN2 HOOK3 KLF4 KDR CEP85L VIM DLL4 COX5A HMGN1 SLC3A2 PPP1R15A ZFP36 RND1 TOP2A UBE2V2 PARP1 RAB29 ELN FAM110D UBE2L3 MRPS17 EIF2S2 RPL3 UHRF1 TNC POLR2F PARVA MAST4 IFI27 LDHA IFNAR1 CD74 SH3BGRL3 AKR1C4 LIPA LAMC1 JAG1 ITPRID2 IER5 APLNR ILF2 FBXL7 THBD ARL4A RGS16 MMP28 RPL9 SYNCRIP LATS2 JAM3 FEN1 PPP1R10 JAM2 RFTN2 GUCY1A1 CDC25B NDUFA12 UNC5B ABHD12 CTNNAL1 SERINC3 CTSD SLCO2A1 MPDU1 RACGAP1 SETD7 WWTR1 KIF20B BNC2 XPO1 NME1 PABPC1 IRF1 POC1A ATP2A3 JUNB RUNX1T1 PRDX2 MYL9 TPI1 TMEM61 PIMREG NECTIN2 PSMB5 SWAP70 AZIN1 EFNB1 SERPINB1 PTBP1 PALMD SEMA7A NOP56 RUVBL1 UBE2C DHRS3 ICE2 SNX18 NOP58 GADD45B EGR1 CHP2 LSM5 CGNL1 HERPUD1 MED13L SPCS3 EEF2K LITAF NTN4 SFPQ EXOSC7 CTSB SYT15 EZH2 SOX18 APP PDGFB PCNA PROCR SNRPA1 PDCD4 NFE2L1 PLAU MBNL1 FAM171A1 TXNDC8 MRPL58 ANKRD12 CFL1 NOLC1 CKAP5 APOD MAFK MXD4 SPARC PSMD1 MECOM SYNPO P4HB YPEL3 NAA50 ALCAM YJEFN3 PUM1 SERTAD1 VEGFC EMP3 BMPR2 LMCD1 CREB3L1 CAMK2D IER3 SOX13 PGK1 LYVE1 POMP MSN ADA CMIP RUVBL2 EIF5B ATP5MC2 SLIRP INHBB MMRN2 ACTN1 ASF1B CKAP2 CKAP4 RRM2 LRP4 CHST1 CKS1B NDUFA11 CDCA8 RPL37 FADS3 PMEPA1 IGFBP4 TSEN34 CTSC CCT4 SOX17 PGM5 HSPA14 LASP1 NUCKS1 CHAF1A HK1 GLRX3 PICALM TMED9 ANLN CEBPD PPDPF MYO10 TSPAN2 DBI CX3CL1 IL3RA JAG2 HIRIP3 SHOC2 TMEM158 SLC25A5 IFITM1 DIAPH3 RPL28 NFKBIA PODXL RAPGEF5 ENG NUCB1 ITGB4 CASKIN2 NCAPH2 ARRDC3 ETV4 ATP6V1C1 UTRN HELLS EIF5A FOXC1 CASP7 TNFRSF1A KIF4A SMC4 PDAP1 ZYX ATF2 BCL3 PDLIM4 AKAP9 STK24 ITGB1 NID1 SNRPF SOCS3 MXRA8 STC2 FLNC PECAM1 TPR PFN1 JUND SASH1 ABLIM1 ADGRA2 HEG1 FEZ2 FOSL2 CTSV CLSPN S100A5 TPX2 ARL2BP SNAI1 BMX RRP15 CXCL16 SOX7 GPI CENPE S100A13 EXOC5 RARRES2 KLF2 RFLNB CCNI DUSP1 DAPK3 EPAS1 MXD3 DNASE1L3 GRN NCAPG KGD4 RHOC IGFBP2 RPN2 PAFAH1B3 PPME1 ATP5F1A MRPL12 SMC2 RPA3 LTBP4 CDCA3 ABCG2 MARCKS MAX CALD1 IGFBP3 CAVIN2 H2AC12 KMT2E ADAMTSL5 HNRNPM CLIC1 TGFBR3 LGALS1 ABCA13 MDFIC CCNB2 CRYBG1 CLIC2 PSMA4 COL14A1 NANS MYC JCAD RAB21 ID1 TIMP2 ADGRL4 KLF9 HMGB1 BTG1 NRM NDUFV1 MYO5A RANBP1 PLEKHG1 CHD4 CCND1 PDCD5 ACOT7 COL5A2 DNMT1 ARRB1 NAA38 RNASEH2A LMNB1 RPL18 APLP2 CTNNA1 KCNJ2 ZC3HAV1L APH1A MCAM CNN3 ECM1 HNRNPD HNRNPAB TK1 TXNIP SERPINH1 YAP1 CCT5 PLEKHO1 IGF2 CENPF TPM1 PNP LGALS3 ATP2C1 B2M NR4A2 ITIH5 CD93 SYNE2 DTYMK SERTM1 NHERF2 ITGB5 RHOB GINM1 NDC80 MIMS2 STOM ASS1 WBP4 SYNGR2 SUSD6 INCENP LYAR TIPE1 RASA4 EPHB4 HNRNPH3 EIF3G DKC1 RAN BCAP31 CNIH4 KIF20A NPC2 H1-0 CENPH CPNE2 ELOVL5 TSPAN4 MFF PTPRJ CDK2 NUDT4 NUCLEOLIN RAB18 EPRS1 ATP5IF1 ZFAND5 ARMCX2 LSM7 TPST2 PCDH17 EPS8 ANP32E LARP7 TSC22D1 CLK1 DDIT3 CD47 CDK4 TLE4 CSRNP1 ELAPOR1 ARMCX3 SLC38A2 TLE5 GNB5 PSMC5 CARHSP1 S100A4 CAVIN1 PIEZO2 DSTN EIF1 TRIM24 SRPK2 NIBAN1 MRPS28 MCM5 ABR RPL27 YWHAB WLS MCM7 ATP13A3 DYNLL1 EOGT PGRMC2 COQ7 CENPS BRD2 RGS3 COXFA4 KLHL23 MRPL18 PSMD2 RIN2 IL13RA1 CNN2 ODC1 IGFBP7 RACK1 CANX MTCH1 HSPA4 ENO1 CAV1 PALD1 KIF2C MEST PRCP SLC5A3 APOLD1 CCT6A RAB3D TIMELESS L1CAM H2AC11 CCN1 NFKBIZ MTREX CREBRF NUSAP1 PLK1 PSMB2 IER2 IFI6 HMGB3 ANP32A MZT1 TMEM59 MYADM EIF3CL ABI3 ORAI1 MANF TPT1 RABGAP1 POLE3 HMGB2 SLC25A6 PGAM1 SHC1 PPIA H1-3 ACTB SLC45A4 PTPRB HACD4 SEMA4A RPL23A PLCG2 MROH6 MAP1B PSMB6 ADAM15 LAMP1 DUSP23 CCNA2 SEMA6A PKP4 HSP90AA1 EGR3 MESD PSMB7 TPPP3 DLGAP5 PSMA7 SAPCD2 TOB2 CENPM RNASEH2C TACC3 PLP2 MAOA UFD1 YWHAE ZCCHC24 MRTFB ADAMTS1 ACTR3 PSMB8 PDLIM1 PSMB1 FUS FGD4 HMGN5 ZFP36L1 TAOK3 HECW2 SPARCL1 DKK3 CEP55 VWF PMP22 HM13 AFF4 TMEM184B BZW1 FBN1 CALM3 TECR FABP4 NELFE CFB TUBB4B GAS6 LIMS2 THBS1 MAP4 EFEMP1 GOT2 FAM167B KIF26A F2R CLEC14A SNRPD3 PLVAP PCDH1 BACE2 TNFAIP3 ANXA5 LBR PTMA CCT8 FAM219A PBXIP1 HSPE1 TUBB6 NASP AEBP1 OTUB1 NFIB AFAP1L2 PCLAF CDH13 NAA20 FOSB S100A11 GNAQ ACTG1 EEF1A1 RNF144B CPEB4 SH3KBP1 EIF3E IRF2BPL PREX2 IFT122 TMEM47 CHD3 NSG1 CCNL1 NOS3 CAPZA1 SH3BGRL2 RPL4 NDUFS8 CENPK FKBP3 JUN MCM10 MAN1A1 PFDN5 EMC6 PLPP3 TMEM88 MRPL9 NOSTRIN DAAM1 SLC66A3 SLC7A7 WFDC1 FJX1 PRDX4 RHOJ NOP53 H2AC20 EIF4A2 NDUFB9 BCR ECSCR GAPDH TUBA1C IGFBP5 HNRNPA3 GINS1 H2AZ1 FLNB TSHZ2 OXA1L CCNB1 NES MANSC1 GJA1 CCNYL1 RSRC1 FAT4 PKM CCT7 TCF7L1 ITM2B NUTF2 GPCPD1 OTUD1 SNRPE COL4A1 TANC2 NDUFB1 SRI ATP5MC1 CALR SULF2 PLXNA2 HSPB1 CSRP2 RBP7 DDX5 CDC42EP3 TOX2 RRM1 PRRC2C MMP2 ITM2C EIF4G1 PIM3 TSPAN15 BBX ANP32B RFC2 ROBO4 SRGN TKT ATP5F1C UBE2T MRPL27

Column: 13619_2022_153_MOESM13_ESM.xlsx-mural_cells-gene
Genes (385): MXD3 MZT1 CDKN2C DEK GSN STK38L DPYSL2 ICE2 SHCBP1 SACK1D SLIT3 COTL1 KIF22 ARHGAP1 ENO3 NUCKS1 CIT TES ANP32E HSPA2 FMOD P2RX1 CDCA8 H4C14 MRPS25 TUBB CNIH4 CDK19 NCAPG PPIH HP1BP3 DCPS P4HA2 CTC1 SRGN PDLIM1 PPIB MYO1B CENPE DES PRUNE2 KMT5A KIF5B TMPO TMC4 COXFA4 MYH11 P4HA3 PRRC2A CDK6 MARCKS COL5A3 DSTN PLK1 FGF7 HMGB2 CLSPN NR4A2 SPC25 SPARCL1 RHOB ARHGDIB SMARCA4 PPP1R12A ECT2 KPNA2 KNL1 DACT3 COL6A2 NPM3 ANXA1 NDC80 XTBD1 CKS1B CENPH HNRNPH3 CFAP70 FTH1 COL1A1 C1S CCNA2 CDK1 NIPBL CEP55 TROAP TMEM245 PEAR1 NCALD CCDC34 C1R RBPMS TNIP1 KIFC1 CPM SMC4 MAP1B RCAN2 ATIC HIGD1B LSM6 RAD21 TNC SAPCD2 CDK5RAP2 CPAP MKKS KNSTRN LRRC59 MAP1A SGO1 DDX21 CFLAR JAG1 LMNB1 RPL22L1 ABCA13 AURKA MYLK ALCAM TAGLN3 DAG1 RNASEH2A RASSF3 DNMT1 PPDPF ARHGEF7 HNRNPA2B1 PAFAH1B3 H2AZ1 NCAPD3 FOS PIMREG RAP2A HMMR FAM107B MMP19 MYL9 AKAP12 TPX2 TP53I11 NNT PACSIN2 PLPP1 TP53INP2 CCDC25 SRP14 BUB3 CRYAB SH3BGRL3 JPT1 KDELR3 RAB8A SORBS2 CD93 KCNAB1 CASK TUBB6 ASPM NUF2 MSX1 ARHGAP11A TMEM51 ORC5 SKA3 NCAPH ARHGEF17 TRA2B ANLN SEMA5B KCNJ8 CENPM KIF15 FILIP1L CKAP5 FILIP1 ADIRF LASP1 SF3B5 NUSAP1 CSRP2 LIMS2 BIRC5 DAD1 KIF20A ASF1B NUDCD2 NES TRIM59 FBLN7 TUBA1C HM13 HSPB1 CALD1 LAMA5 MGP DBF4 RPA3 H1-0 RRM1 HMGB1 CCNB1 POSTN SRSF3 SUB1 COL14A1 CKAP2L AEBP1 CENPK CENPL GPM6B OLFML3 RSRC1 FABP3 TGFB2 IGFBP4 PLEKHG3 MPRIP PRR11 SIRAL2 ACTN1 H2AC20 UBE2C GJA5 MAGI1 VAPA WFDC2 SEMA4A TPM1 CBX5 DHRS3 CDKN3 MT-ND6 CDCA2 CCND2 INHBA THBS1 RAN IFT27 HNRNPDL CKAP4 CKB CBFB UBE2T DDX39A H1-3 NIBAN1 SFPQ ACTN4 COQ7 ARHGEF39 TPM2 SERPINH1 CDC27 NR1H3 PPP1R15A PCLAF TNS1 POC1A CALR LBH TUBB4B COL8A1 IFI27 CLIC4 KIF2A SORBS1 INCENP GMFG POP5 FN1 SPARC RAB29 EIF5A OLFML2A SLC17A9 KIF4A WBP4 RACGAP1 ACTA2 CYBA SCYL2 CCDC3 CDC25B COL1A2 KIF20B FAU ODAD3 UBE2S ZFHX3 SMC1A ACTG2 APOD MAP7D3 LPP GPSM2 RAC1 S100A2 LGALS9 KANK1 CCNB2 MFAP2 GATC FKBP10 THY1 TPM4 CKAP2 TMED4 DIAPH3 CDCA3 ATP2A2 PCBP1 ABCC9 MAZ ADGRA2 PRRX2 CARHSP1 SAE1 PTN PDIA6 MRPL18 H2AC12 DYNLL1 SEC61A1 CENPS ITGA7 FLNA JPH2 HMGB3 MRGPRF NEXN KIF2C CLEC11A NCAPD2 SYNPO2 EHD2 CALM3 B4GALT5 CSPG4 SPDL1 SUN2 CENPN MYL6 LOXL2 IRAG1 ADRA1A IGFBP5 USP1 MAP3K7CL CENPF PCDH1 PRC1 AKT1 RRM2 MEF2C GTSE1 DTYMK CAVIN1 TOP2A LMOD1 LSM5 HSP90AA1 LAMA4 SLC2A3 LBR H2AC11 KIF23 ELN PARP1 VCL CNN1 NEK2 PPP1R14A RCC2 TACC3 HJURP SMC2 COL27A1 CSE1L PPIC SGO2 TGM2 PPP1R14B LMO4 OTULINL COX4I2
